Paper: PMC10618500
Gene lists read by software from the paper's tables and supplementary files (Rummagene). Names were converted to human gene symbols, whatever the organism studied; row order is not kept.

Column: 41401_2023_Article_1117.nxml--Top_Upstream_Regulators
Caption: in MM [51], was significantly deregulated by cynaropicrin (P = 1.96 × 10−3) (Table **4**)  Upstream regulators impaired by cynaropicrinSTAT3MED1MKNK1SLC2A4ATF4
Genes (5): SLC2A4, STAT3, MKNK1, MED1, ATF4

Column: 41401_2023_1117_MOESM1_ESM.docx-0-Top_downregulated_genes
Caption: Supplementary table 1
Genes (9): MAGEC1, SIPA1, NR4A2, SULF2, MAP2K2, APH1A, TP63, AGBL5, RRBP1
